Gene lists read by software from the paper's tables and supplementary files (Rummagene). Names were converted to human gene symbols, whatever the organism studied; row order is not kept.

Genes (10): ABL1, AKT1, ALK, APC, ATM, BRAF, CDH1, CDKN2A, CSF1R, CTNNB1
Column: CRIPA2021-6628150.nxml--Gene
Caption: CDH1 mutation was found in exon 13 (frameshift). Copy number variations were not identified (**Table 3**)  Summary of somatic mutations of cases 2 and 4Case 2PIK3CACDH1Case 4TP53

Genes (10): EGFR, ERBB2, ERBB4, EZH2, FBXW7, FGFR1, FGFR2, FGFR3, FLT3, GNA11
Column: CRIPA2021-6628150.nxml--Unnamed_1
Caption: CDH1 mutation was found in exon 13 (frameshift). Copy number variations were not identified (**Table 3**)  Summary of somatic mutations of cases 2 and 4Case 2PIK3CACDH1Case 4TP53

Genes (10): GNAQ, GNAS, HNF1A, HRAS, IDH1, IDH2, JAK2, JAK3, KDR, KIT
Column: CRIPA2021-6628150.nxml--Unnamed_2
Caption: CDH1 mutation was found in exon 13 (frameshift). Copy number variations were not identified (**Table 3**)  Summary of somatic mutations of cases 2 and 4Case 2PIK3CACDH1Case 4TP53

Genes (10): KRAS, MET, MLH1, MPL, NOTCH1, NPM1, NRAS, PDGFRA, PIK3CA, PTEN
Column: CRIPA2021-6628150.nxml--Unnamed_3
Caption: CDH1 mutation was found in exon 13 (frameshift). Copy number variations were not identified (**Table 3**)  Summary of somatic mutations of cases 2 and 4Case 2PIK3CACDH1Case 4TP53

Genes (10): PTPN11, RB1, RET, SMAD4, SMARCB1, SMO, SRC, STK11, TP53, VHL
Column: CRIPA2021-6628150.nxml--Unnamed_4
Caption: CDH1 mutation was found in exon 13 (frameshift). Copy number variations were not identified (**Table 3**)  Summary of somatic mutations of cases 2 and 4Case 2PIK3CACDH1Case 4TP53

Paper: PMC8601830
